Paper: PMC10351197
Source: Rummagene, which extracts columns of genes from supplementary tables. Genes are given as human symbols even where the study used another organism, and not in the table's order.

Column: 13073_2023_1209_MOESM3_ESM.xlsx-Extended_Data_Table_2-Unnamed_4
Caption: number of significant local ancestry regions from 2127 to 484 independent regions (Additional File **3**)  Additional file 3: Extended Data Table S1. Significant independent local ancestry regions from admixture mapping. Extended Data Table S2. Genetic variants that do not explain association between local ancestry regions and metabolites. Extended Data Table S3. Replication of significant independent local ancestry regions from admixture mapping for 64 metabolites avaialble in the replication dataset
Genes (71): ABCC12, ACTG2, ADAMTS7, AGXT2, AHNAK, ASRGL1, BOLA3, CAMKK2, CD6, CDC42BPG, CNNM1, CSTPP1, CYP26B1, CYP2C9, DOC2A, DTX4, EXOC6B, FBXO41, FRMD8, GLYATL2, GPIHBP1, GSG1L, INCENP, LGALS12, LINGO1, LRP5, LRRC10B, MACROD1, MAJIN, MROH1, MS4A15, MS4A18, MS4A3, MS4A4E, MS4A5, MYRF, NAT1, NSMCE1, OOSP1, OOSP3, OR4D6, PLAAT2, PLAAT5, PLEC, POU2AF2, QPRT, RAB3IL1, RAI14, RASGRF1, RTN3, SBK1, SEMA4F, SFXN5, SGF29, SIAH1, SLC22A24, SLC22A25, SLC22A9, SPINDOC, STAMBP, STX5, SYT7, TBX10, TET3, TPCN2, TUT1, VPS37C, ZNF423, ZNF48, ZNF664-RFLNA, ZNF778

Column: 13073_2023_Article_1209.pdf-7-Gene
Genes (20): ACADS, ACTG2, AGXT2, ALMS1, ARID5B, DMGDH, FADS1, FADS2, FTH1, GNRHR, LIPC, MYRF, PHYHD1, PLEC, PYCR3, PYROXD2, RDX, SPATA2L, TMEM258, UNC93A
